Paper: PMC9329776
Gene lists read by software from the paper's tables and supplementary files (Rummagene). Names were converted to human gene symbols, whatever the organism studied; row order is not kept.

Column: pathogens-11-00822.nxml--Group
Caption: SIGLEC11, SIGLEC15, TIMD4, and TLR2 was significantly upregulated in transitional carriers compared to terminators (**Table 8**)  Average expression signal intensities (ESI), false discovery rates (FDR), and fold differences in dendritic cells (DC)- and macrophage (Mφ)-expressing genes differentially expressed between transitional carriers and terminatorsCD83CD300DCLEC1AEMR1MFSD6SIGLEC11SIGLEC15TIMD4TLR2
Genes (19): NR1H3 CD69 STAT5A TNFRSF18 BTLA CD8B CD40LG IRF4 ADCY6 CD8A ADCY4 CD5 RORC GIMAP5 TGFBR3 TNFRSF9 TNFRSF6B LAG3 FOXP3

Column: pathogens-11-00822.nxml--Gene
Genes (9): MFSD6 SIGLEC11 TLR2 CD83 SIGLEC15 CLEC1A ADGRE1 TIMD4 CD300LD
